Gene lists read by software from the paper's tables and supplementary files (Rummagene). Names were converted to human gene symbols, whatever the organism studied; row order is not kept.

Genes (36): ABCA7, SLC24A4, SORL1, CASS4, ECHDC3, INPP5D, TMEM163, PILRA, VKORC1, MS4A4A, CD33, CLNK, CCDC6, TSPAN14, TSPOAP1, NCK2, FERMT2, SPRED2, BIN1, APOE, TREM2, ACE, SPPL2A, CD2AP, PICALM, CR1, PLCG2, SPI1, IKZF1, PSEN1, SCIMP, ADAMTS4, APH1B, EPHA1, ADAM10, PSEN2
Column: elife-96839-supp1.xlsx-gwas_causalgene-locus_name

Genes (40): SPRED2, CD33, EPHA1, APP, APOE, PILRA, PSEN2, IKZF1, PICALM, APH1B, RIN3, ACE, SCIMP, TREM2, ADAM10, CCDC6, CD2AP, HLA-DRA, PSEN1, MS4A6E, SORL1, HS3ST1, NCK2, INPP5D, TSPAN14, CR1, TMEM163, FCER1G, SPI1, CLU, KAT8, TSPOAP1, USP6NL, SPPL2A, BIN1, PTK2B, FERMT2, ABCA7, CASS4, PLCG2
Column: elife-96839-supp1.xlsx-gwas_causalgene-causalgene; elife-96839-supp1.xlsx-gwas_causalgene-causalgeneID; elife-96839-supp1.xlsx-zebrafish_orthologues-humangene

Genes (37): ADAM10, EPHA1, ADAMTS1, ABCA7, CLNK, SORL1, TMEM163, CD2AP, PICALM, APH1B, SLC24A4, NCK2, SPI1, ECHDC3, INPP5D, PLCG2, APOE, SCIMP, SPRED2, SPPL2A, UNC5CL, HLA-DRB1, ADAMTS4, KAT8, CR1, PILRA, TSPOAP1, CASS4, CCDC6, CD33, SPMIP7, BIN1, TSPAN14, FERMT2, ACE, MS4A6E, CLU
Column: elife-96839-supp1.xlsx-gwas_causalgene-nearestgene

Genes (23): DCAF7, ABCA7, KAT8, PTK2B, CASS4, HLA-DRA, MS4A6E, TMEM163, B4GALT3, INPP5D, CD2AP, TXNDC16, CR1, APH1B, GABPA, PILRA, TREM1, BIN1, SPPL2A, MADD, TSPAN14, CCDC6, SPRED2
Column: elife-96839-supp1.xlsx-gwas_causalgene-bestcoloc_gene

Genes (18): TSPAN14, KAT8, SPRED2, NDUFS2, HLA-DRA, ABCA7, PTK2B, SLC39A13, CASS4, BIN1, TREM2, APH1B, SPPL2A, CR1, ACE, CD33, CCDC6, MS4A6E
Column: elife-96839-supp1.xlsx-gwas_causalgene-majoritycoloc_gene

Genes (26): SPRED2, INPP5D, SPPL2A, PRSS36, SPI1, NCK2, SORL1, TSPAN14, PILRA, FCER1G, CASS4, ACE, SCIMP, CR1, ADAM10, SLC24A4, IKZF1, ABCA7, CCDC6, FERMT2, TSPOAP1, APH1B, CD2AP, MS4A4A, CD33, CLU
Column: elife-96839-supp1.xlsx-gwas_causalgene-topfinemap_gene

Genes (35): EPHA1, TSPOAP1, MS4A6E, CASS4, HLA-DRB1, PILRA, CLU, TSPAN14, PICALM, PLCG2, RELB, BIN1, FERMT2, SCIMP, ADAMTS4, CD33, TMEM163, SPRED2, CR1, ABCA7, APP, ALDH1A2, CD2AP, SORL1, KAT8, SPMIP7, APH1B, NCK2, CCDC6, OARD1, ACE, SLC24A4, SPPL2A, INPP5D, SPI1
Column: elife-96839-supp1.xlsx-gwas_causalgene-distscore_gene

Genes (28): ITPK1, KLHDC9, GRB10, NUDT5, CD33, FBXL19, PLCG2, CCNT2, PPM1N, LDHAL6B, PILRA, ACE, APH1B, PTCHD4, ELP3, SORL1, USP40, TIPE3, PROC, SPI1, UXS1, TCAF1, RNF43, TREM2, ABCA7, ME3, USP6, CR1
Column: elife-96839-supp1.xlsx-gwas_causalgene-codingscore_gene

Genes (36): RIN3, NGEF, FHL2, AP4E1, TGFB1I1, APOA2, PACSIN3, SORL1, PLCG2, TSPAN14, PILRB, SIGLEC14, ZYX, JAM2, MS4A5, MGAT5, CD46, CD2AP, USP6NL, PTK2B, CASS4, NOTCH4, ACTR2, CCDC6, TSPOAP1, ADAM10, TREML1, MINK1, BIN1, APH1B, PRTN3, GRB10, APOC2, HS3ST1, PICALM, GNPNAT1
Column: elife-96839-supp1.xlsx-gwas_causalgene-networkscore_gene

Genes (29): SPI1, ACTR2, SCIMP, TREM2, GCNT7, SPPL2A, NCK2, FCGR3A, ADAM10, SIGLEC14, EED, ITGAX, TSPAN14, STYX, ESCO2, PILRA, MAP3K2, CD2AP, PLCG2, MS4A14, SORL1, OR4D2, RIN3, LACTB, IKZF1, TAS2R39, DHTKD1, JAM2, INPP5D
Column: elife-96839-supp1.xlsx-gwas_causalgene-exprscore_gene

Genes (33): EPHA1, NCK2, RIN3, CR1, APOE, CD33, INPP5D, PTK2B, BIN1, APH1B, LIPC, IKZF1, ABCA7, ACE, CD2AP, TMEM163, CCDC6, PILRA, PICALM, SPI1, SORL1, FERMT2, PLCG2, FCER1G, SPPL2A, TREM1, KAT8, SPRED2, APP, HLA-DRA, CASS4, TSPAN14, MS4A6E
Column: elife-96839-supp1.xlsx-gwas_causalgene-modelprob_gene

Genes (37): CCDC6, BIN1, PILRA, CD33, ADAM10, TMEM163, HLA-DRA, TSPOAP1, NCK2, JAM2, RIN3, INPP5D, IKZF1, SPRED2, USP6NL, HS3ST1, SPI1, SORL1, EPHA1, CR1, SCIMP, APH1B, CASS4, KAT8, FERMT2, FCER1G, PICALM, APOE, PTK2B, CD2AP, MS4A6E, TSPAN14, ACE, TREM1, ABCA7, SPPL2A, PLCG2
Column: elife-96839-supp1.xlsx-gwas_causalgene-totalscore_gene

Genes (30): TSPOAP1, ADAM10, ABCA7, PSEN2, BIN1, APH1B, PICALM, SORL1, CD2AP, MS4A6E, SPRED2, PTK2B, KAT8, RIN3, INPP5D, APP, FERMT2, PLCG2, SPI1, CASS4, USP6NL, TSPAN14, NCK2, CLU, CCDC6, PSEN1, FCER1G, APOE, TMEM163, IKZF1
Column: elife-96839-supp1.xlsx-zebrafish_orthologues-hgeneID

Paper: PMC11832171
